Gene lists read by software from the paper's tables and supplementary files (Rummagene). Names were converted to human gene symbols, whatever the organism studied; row order is not kept.

Genes (936): RCAN3, LMOD1, SMPDL3A, IGF2BP3, GPRC5A, TRIM58, RASSF7, SIGLEC11, ACTN1, CHST2, RBP7, CSGALNACT1, MLXIPL, TMEM52B, PDCD1LG2, KIF4A, P4HA1, KIF21B, CLIC2, ASB9, LY75, STARD13, ARRDC4, DPT, ITGA6, RGS16, RASAL3, DNAAF9, MACC1, LDLR, MSN, SLC46A1, SERHL2, ORAI2, THBS1, SESN1, GPR161, CD300E, KLF9, PFKP, SPN, SEMA4C, AOAH, IGF1, HSPA1L, ETV1, ARAP3, CCDC69, NFAT5, KIFC3, ARRDC3, IKZF2, KLHL9, GLMP, SEMA4D, CCDC149, TREML2, GNG12, NAIP, KCNMA1, ZNG1B, CR1, HK2, NRP1, AGFG1, GBGT1, SMIM24, DCPS, CFD, SYNDIG1, KCNIP1, GYPC, PADI2, PMFBP1, PHTF1, KCNQ1, SPNS2, PPP1R3B, WDR26, FCHO2, ABCC4, DENND2B, ZNF490, LMO7, SPTBN1, TCN2, PLEKHG3, TLR3, WLS, PTPRE, UACA, NES, WDFY3, STK17A, MEIKIN, AKR1B1, SMAD6, LSAMP, KLF2, MYBPH, ABLIM3, NBPF1, GAS6, SLC2A8, GPRIN3, MOB3C, MCOLN1, NBPF26, FGFR1, TMEM176A, SLC49A4, CEACAM21, RAB20, ZNF366, SEMA3F, NDRG1, LRRC25, SHISAL2A, KBTBD8, SEPTIN11, PLEKHM2, MKI67, SH2D3C, BMP2, SHE, LMNB1, MAGEF1, SLC29A1, PRR11, ELK3, ITSN1, CECR2, EBI3, PLXND1, IL17RA, CD109, APOD, ARHGAP29, PLTP, SSH1, ABCA1, JPH4, SLC2A3, ADH1B, TRIM36, H2BC14, CMKLR1, MACIR, APBA1, ENC1, ALOX5AP, CLEC4E, MICAL1, CCDC152, TEK, STYXL2, KCNJ5, COLEC12, SLC12A3, COL14A1, C7, B3GNT8, KHDRBS3, BATF2, TMEM37, WNT5A, STX6, RASGRP4, CDKN2A, ODC1, IL10, VCAN, SELENOP, MTSS1, CABIN1, CXCR5, COL8A2, TFAP2C, EGFL7, CPVL, DIP2C, CADM1, SATB2, SLC40A1, RBM47, RNASE6, MFSD6, GPR82, HSPB6, FAM107A, PDGFC, DNM1, FKBP1B, GASK1A, DOK2, RASAL2, PKD2, FOXO3, TPBGL, FBLIM1, GPRASP3, SLC36A1, MVB12B, BATF3, C12orf75, TLR4, ITGA9, PKD1L3, PLVAP, CD209, ME1, LGALS1, PDK4, RAMP2, RAB11FIP4, DCHS1, FGD5, ZNF395, CD164, CD226, HSBP1L1, JAZF1, NRROS, PHACTR2, SPIRE1, CYTH3, SPP1, ADCK2, PCNX2, SPARCL1, FOXRED2, DBN1, PODN, HSD17B14, PDLIM7, SMAD7, SECTM1, SLC45A4, CSF2RB, ADAM8, VASH1, SACK1G, F2RL1, RAB33A, PLCL1, SLC46A3, XIRP1, RNF130, CD6, RBMS1, SCN1B, RELL1, SLCO2B1, GATM, ADGRE5, PRR5, CDK5R1, NLRP12, FBLN5, SGMS1, GCA, TNFAIP8, DACT3, ATF7IP2, FAM149A, IL2RA, TMEM91, FMNL3, GIMAP7, LRRC8C, CD38, SLAMF8, RAB9A, MBOAT1, OAZ2, FCGR2A, ZNF791, LHFPL6, MMRN1, SDC3, RHOH, SMARCC1, THBD, ITGA5, BEX3, SLAMF6, OLR1, CD163, HELLS, ENOX2, OCIAD2, ATP1B1, CCDC80, PCYOX1L, ADGRG1, NTAN1, SYNE2, DUSP3, DOCK4, SST, CTSB, TMEM121B, CCNB2, DISP1, FCGRT, EMILIN2, GIMAP5, TNFAIP2, CARD11, SYT1, TACSTD2, FAM177B, LRP1, EPB41L2, CEMIP2, CLEC5A, STARD9, TRERF1, TBC1D14, GGTA1, STAB1, GPR18, CCDC102A, MKNK1, QPCT, NDRG2, COLGALT1, P2RY14, PRSS36, SAMD4A, KLHL5, PHYH, CLEC10A, FUT7, MYL9, CTSC, BRI3BP, CDC42EP1, STK38L, SFRP2, SHB, CA8, TRANK1, ADGRG5, CALCOCO2, NBPF10, SLC35F2, KCNAB1, HES1, PLEK2, FCN1, ZKSCAN4, PEA15, NRP2, ZCCHC2, WDR17, RGS4, MAF, SH3BP4, MAP3K3, PRNP, SULF2, GRIN2D, ST3GAL4, BUB1, RHOF, MTHFD1L, RASSF8, PILRA, P2RY8, CHMP3, CCR1, PPA1, SH3PXD2A, FTL, DAB2, CD163L1, FCHSD2, TANC2, FLNB, CNTN1, MYZAP, TLR8, SH3KBP1, LIMS1, GPSM2, S100Z, CISH, ETS1, MYL5, TNS1, CAMK1D, CFAP119, PRRG1, GASK1B, RNASE1, ST18, HFE, PLAT, RAB13, MALT1, SMIM3, SLC35F6, ATP2A3, FLT1, P3H2, PLD4, KATNAL2, NUDT14, MAST3, STOM, ICAM3, TNFSF13, SLC1A4, EPB41, BICD1, HBEGF, S100A4, KCNK13, PTPRG, SNX9, RPP25, NTRK3, KDR, LGI2, RCC2, POU2F2, HS3ST3B1, NUAK1, CXCL1, TMEM53, TMEM150C, BASP1, SEPTIN9, LAT2, MMRN2, KCNK10, XBP1, VDR, IFITM2, FRMD4B, TEC, DNAAF4, ARHGAP11A, PLXDC1, TCHH, GLCCI1, ARG2, YWHAH, CREG1, MAMDC2, MPPED2, PODXL, FCN3, MAN1A1, TMOD2, RCAN1, LIFR, MS4A6A, GABRB2, FUCA1, WNT5B, CCL24, IGSF21, TLE3, FAM131B, TANC1, EFNB1, LILRB2, SLC2A9, FUT8, PROCR, NINJ1, FMN1, MYOZ2, NFIX, AKAP7, PRCP, TDRKH, HLX, MMP19, TNFRSF21, RIPOR2, NIPAL3, BGN, DMXL2, VWF, NPL, PEAK1, LRRC4, ANXA6, ENPP1, AMMECR1, SIGLEC1, ADAMTSL2, MGLL, UCK2, KCNMB4, LGALS12, CLDN1, CKB, NOTCH2NLA, VAT1, ENPP4, GFRA2, SCAMP5, EPHX1, TMEM273, DAGLA, EPS15, TSHZ3, WWP1, PCSK5, CYBB, GAS2L3, TMEM236, PKDCC, EML1, ANOS1, HOXB6, CBLB, TESPA1, LILRB5, P2RX1, DAPK2, DRAM1, SALL1, HMGB3, CCDC28B, NLRP6, ALDH1A1, RAP2B, MCOLN2, ST3GAL1, RGL1, PID1, ATF6, CCL8, ITPKC, PRUNE2, KIF14, UNC5B, CD302, CHID1, IBSP, MMP2, DIPK2B, F13A1, SMAP2, PLPP1, PLXDC2, MTHFS, MDFIC, ZNF618, SLC25A29, PMP22, TRAF3IP3, DMD, TPX2, GPX3, CACNA2D3, IL12RB2, SLC9A7, MERTK, KITLG, HIVEP3, C1QA, MSI2, TLR5, BCL7A, MAFB, NIPSNAP3B, LYVE1, CLSTN1, PDE4DIP, CCNB1, CD68, DUSP6, NEIL2, RND3, ACAP1, BNIP3, TRIM47, LIPA, KANK2, PIMREG, FCER1A, GPC1, VSIG4, CNRIP1, PCGF2, SPATS2L, BLVRB, ITGB7, TMEM154, FYN, OBSL1, PTTG1, CXCL3, SLC9A9, KCNQ3, SLC7A8, IDH1, HOXB7, CSNK1G2, DIO2, LRIG1, ZEB1, PCDHGA10, EPB41L3, DEF6, DIPK1A, RBPJ, APBB1IP, TCEAL9, P2RX5, NR1H3, ADAM19, PGA5, OLFML2B, MYO5A, SERPING1, ADAMTSL4, SEMA6B, MPRIP, SLC16A3, LPGAT1, CABLES1, CALD1, B3GNT7, ACVRL1, TSPAN4, ITPR1, GRINA, CXCL2, RNFT2, SLC16A7, EMP2, KCNMB1, SH3PXD2B, SULT1A1, STPG1, TMEM170B, BIRC5, ADGRE1, NDST1, LYNX1, HTRA1, NHERF2, PTGS1, SHMT1, DOCK10, SOCS2, STON2, IFNLR1, NISCH, ACP5, OGFRL1, GPR34, STK39, RAB39A, C1QB, DCN, SIDT1, TRIB2, ITGB3, MRC1, MELTF, CX3CL1, TGFBR1, FGD6, DMP1, SIAH2, PLD3, CTSS, IFITM3, DOCK8, KHDRBS2, ZNF358, GPX7, LGMN, GPRASP2, GALNT18, PKIB, TBKBP1, OSBPL1A, GAS7, PLEKHA6, SSBP2, LAMP1, NEK2, ASPM, CSF3R, SORL1, THRB, CRYL1, MS4A4A, TLR10, DICER1, STXBP6, TNFRSF11B, DAAM2, PDPN, RAB3IL1, LACC1, C3, SORBS3, TNFRSF25, SERPINB9, RUNX2, CYYR1, NCF4, PCDH18, SLCO4A1, IQSEC1, ACP2, GPR171, AP2A2, SCIN, CYTL1, UHRF1, CD200R1, CHST9, EMB, VNN2, JAG2, CREBL2, KIAA1549, PLXNC1, GOLGA8O, TMEM176B, MCF2L, OLFML3, USP13, DUSP4, FOLR2, KPNA2, NEDD4L, KIF26B, CHST7, TPM1, GAPT, CXCL12, NAV1, AK2, PPM1N, LSP1, CDC123, ADGRG6, ALPK3, GIMAP8, COTL1, ANK2, APOBEC3A, CCDC141, CENPF, JUP, SLC35A5, PLEKHG5, PTPRCAP, STRBP, TLN2, MAMLD1, RHOBTB2, ARHGEF3, NUDT3, RBM38, SIGLEC12, CHST1, IL15RA, FN1, SH3BP5, GDF15, TSPAN5, CD14, CAVIN2, BHLHE41, PTPN14, BCL2, TBC1D9, DOCK7, ATP6V1B2, ID1, UBE2Q2, H3C10, SMC4, TXLNB, RIMKLB, CCNE2, C5AR1, SHANK3, JAM2, DLGAP3, SDC2, WEE1, DSC2, ARAP2, RENBP, ZBTB46, S100A8, BLVRA, NUPR1, BCL6B, CX3CR1, HEY1, HCST, TMEM156, EPB41L1, GBP2, ECM1, CCL18, GPC4, NAALADL2, RGCC, ALOX15B, PLAC8, PCDH12, FGF13, NSUN7, THRA, PLP2, FAM20A, CLEC17A, ADGRF5, CHRNA6, LPAR1, CEPT1, PAQR7, TRIM14, ANTXR2, ACKR3, SPATA13, PDGFA, NBPF14, APOBR, TENT5A, FCGR2B, AHR, IQSEC2, C2, HK3, SOX18, TPM2, RASA3, CYP27A1, LMCD1, SP140, ADARB1, MGAT4A, GALNT15, CST7, RNF150, ENPP2, LILRA6, GCNT1, MS4A7, SYT11, FZD5, CITED2, ASB2, JAML, SASH1, RTL5, PGBD1, LNX1, SLC7A5, SLC27A3, EDA, ZNF185, FAM135B, ITGA1, CD34, IQGAP2, GNAI1, EXT1, ZNF703, PTPN7, SCN9A, ANKH, ITGB5, NID1, IRAG1, DACT1, NEXMIF, PALD1, IL6R, TNFRSF12A, SCARB2, PPP1R16B, GSDMA, SOCS6, UBXN2B, RPS6KA3, CRHBP, CPM, MYO7A, TIE1, SPECC1, FPR3, FAXDC2, CPXM1, YDJC, PTPRB, RHOU, MYH3, SNX6, ANKS1A, PROS1, TIPE3, TNIK, TMEM150B, SKIL, KCTD15, MSR1, SAGE1, FCGBP, SEL1L3, SDK2, NUP210, CD28, TMEM106B, MPEG1, SYT6, SLC25A37, GPBAR1, VPS9D1, CARD10, FAM13A, FOXO1, PAPSS2, C1QC, MRC2, CCL5, SLC12A5, SLITRK4, PPIC
Column: 41598_2025_96313_MOESM1_ESM.xlsx-TableS5-DEG_analysis_of_Exocrine_CD206-_vs_Exocrine_CD206_samples_Positive_logFC_enrichment_in_Exocrine_CD206-_negative_logFC_enrichment_in_Exocrine_CD206; 41598_2025_96313_MOESM1_ESM.xlsx-TableS5-Unnamed_1

Genes (244): CFTR, PODN, BSN, KCNN4, NEUROD1, TCEAL2, REG1B, AQP1, PTPRN, IRX2, SYT16, CTRB1, LGALS3, CELF3, FAM3B, GSDME, SERPINA5, RBP4, GPNMB, CTRC, SLC40A1, BAIAP3, SYT5, CTTNBP2, PNLIPRP2, TTR, PCSK1N, IAPP, NKX6-1, UNC80, CACNA1A, PLA2G1B, ITGA9, ADCYAP1, NEFM, WNT5B, SYT13, PCLO, PNLIPRP1, TSTD2, DIO2, SLC4A4, CELA2B, RUNDC3A, ADGRG5, CHGB, CNTN1, SLC30A8, CEP126, AMY2B, SYT4, SYCN, SPHK2, VGF, GYPC, LSAMP, CRACD, CLMN, CTSL, ZNF366, GSTM2, AMBP, IGFBP6, SERPINI2, REG3G, SOCS1, GPRC5C, TMEM179, NEURL1, SLC38A1, SCG2, CPLX2, PPP1R1A, GC, CPA2, CLPS, SLC7A2, DPEP1, PLCH2, EPB41L4B, SERHL2, CYSLTR2, FGFR3, CPA1, BHLHA15, SIDT1, ENPP2, HIC1, DLK1, PRSS2, PARM1, SNAP25, MT1X, MARCKSL1, MYO1E, GCG, ALB, CELA3A, CELF4, KRT18, CD200R1, SUSD3, ARFGEF3, ANK1, AQP8, ZDHHC11B, BEND6, EDN3, CPB1, SPINK1, MAP1B, CELA3B, ONECUT1, CACNA1C, SDC4, CDKN1C, MYT1L, ST8SIA3, PCSK2, CHGA, MTSS2, TAL1, PRSS3, NKX2-2, NUPR1, CLEC4A, SLC35F2, DPP6, VAT1, FGL1, SLC2A11, APLP1, ASPHD1, CALU, COL14A1, CFC1B, PDIA2, CADPS, CUZD1, PNLIP, CLEC4F, CLIP3, TNFRSF12A, SEMA3G, RIMS2, MAP1A, MYCL, BICDL2, KCNJ5, STMN2, GNAZ, AMY2A, CACNA1H, PRDM1, IL22RA1, MAFA, CD207, FAM135B, TCEA3, PRSS1, SRGAP3, CASR, CPE, MYO6, RIMBP2, CD1E, BEX1, REG1A, PDX1, INS, ASB9, GNMT, HMGN5, CSRNP3, LRRC4, PAX6, SCG3, CD209, JAML, PLCB4, KCNJ6, CCL14, IGF2, TOX, PAPPA2, PLCXD3, PFN2, NMNAT2, ZBTB10, SYP, ERP27, SH3PXD2B, KIF5C, PLA2G7, PLAC8, CAMK2N1, MYOM1, NPL, SCN4B, FBXL16, TMT1B, PPL, CEACAM21, MAP9, SERPINA3, SYT7, BATF2, CTRB2, KLK1, CTRL, S100A10, SPTBN4, G6PC2, AZGP1, GP2, USP49, GNAO1, SST, EEF1A2, PNMA2, SCGN, PCSK1, CD38, CACNA2D2, ARHGAP20, FCMR, GDA, FABP3, CEL, CELA2A, GAD2, GPR55, SIGLEC12, SCG5, ITM2C, RAB3B, KDM7A, CHST9, ABCC8, CXADR, CDC42BPG, CFC1, ADARB1, ARHGAP10
Column: 41598_2025_96313_MOESM1_ESM.xlsx-TableS6-DEG_analysis_of_Islet_CD206-_vs_Exocrine_CD206-_samples_Positive_logFC_enrichment_in_Islet_CD206-_negative_logFC_enrichment_in_Exocrine_CD206-; 41598_2025_96313_MOESM1_ESM.xlsx-TableS6-Unnamed_1

Genes (226): SFRP5, SERPINA3, INS, SERPINI2, IFIT2, PDGFA, SYCN, GCG, MTSS2, CD9, GAD2, CD200R1, CELF3, PDK4, PRR16, WASHC2C, TMEM179, GSTO1, IFNLR1, CTRB2, IRF2BP2, PRSS3, MATK, DPP6, TENM3, SPP1, SYT5, CCL24, PNMA2, CPLX2, ABCC8, MYT1L, RBPJL, NUPR1, CELA3A, UNC80, REG1A, IBSP, PCSK1N, CHGB, PDIA2, CPE, CGNL1, IRX2, CFC1B, PCLO, SMIM24, CAMK2N1, SCCPDH, PRSS1, ARL4C, ERO1B, G6PC2, REG1B, MYH11, TCEA3, CEP126, TMT1B, AZGP1, FCN1, FCER1A, AKR7A3, PPP1R1A, DPEP1, CD24, AMY2A, KLK1, CLPS, KRT18, SEMA3G, CCL8, CFC1, LPL, ERP27, SALL2, RARRES2, CYSLTR1, EGR1, S100A6, SPINK1, ITGA9, P2RY14, NKX6-1, TTR, PNLIP, ADCYAP1, ITM2C, CPB1, SST, EPB41L4B, SNAP25, CCDC85A, MAFA, HAGHL, AMY2B, SIGLEC12, RAB7B, PAPPA2, NEUROD1, CUZD1, PTPRN, SCGN, ZNF317, GNAO1, IL4I1, PPY, SCG2, SLC35F2, CDKN2B, S100A10, RAB3B, ASPHD1, PNLIPRP2, SMARCA1, PRSS2, ADGRG5, PARM1, CPA1, FABP5, TNFRSF21, AP2A2, CCRL2, NEFM, CELF4, WNT5B, BHLHA15, CEL, LGALS3, SUCNR1, DLK1, LGALS1, RGCC, CISH, PLCXD3, CPA2, RIMS2, BICDL2, GC, CACNA1D, TREM2, CELA2B, PLCB4, CRACD, KIF5C, KCNJ6, FCN3, BEX2, CTRC, GP2, CFTR, PCSK1, HSD3B7, SYT4, SYNDIG1, PNLIPRP1, PLCH2, FGF14, KCNN4, RIMBP2, TNFRSF12A, BEX1, ZNF366, TSPAN7, SYT7, PCSK2, STMN2, CYS1, SPTB, ZNF483, IAPP, ST8SIA3, SLC22A17, TMEM63C, TUBB6, MMRN1, EDN3, CACNA1H, CACNA2D2, NPTX2, PLPP1, SYT13, SLC4A4, CHGA, SCG3, KRT8, VGF, CELA3B, HSPB6, GDA, AQP8, NKX2-2, SLC7A2, PIP4K2A, FGL1, PAX6, EEF1A2, GIPR, IGF2, CELA2A, GPR171, GNMT, ARAP3, SLC30A8, CSRNP3, SCG5, FABP3, CTSC, SPATS2L, NEURL1, NMNAT2, CTRB1, IL22RA1, UNC13A, MELTF, TCEAL2, ARFGEF3, TMEM200C, ENPP2, CD22, PLA2G1B, BCL7A, SYT16, EPS15, CTRL, FGL2, ALB
Column: 41598_2025_96313_MOESM1_ESM.xlsx-TableS7-DEG_analysis_of_Islet_CD206_vs_Exocrine_CD206_samples_Positive_logFC_enrichment_in_Islet_CD206_negative_logFC_enrichment_in_Exocrine_CD206; 41598_2025_96313_MOESM1_ESM.xlsx-TableS7-Unnamed_1

Genes (15): CD163, ARG1, MSR1, IGF1, TGFB1, CCL18, CD86, IL1RN, CLEC7A, VEGFA, IL10, CLEC10A, MERTK, CD209, NOS2
Column: 41598_2025_96313_MOESM2_ESM.pdf-0-M2_Markers

Genes (40): OAS1, MX1, MEFV, IFIT3, S100A8, CCR2, IRF7, TET2, CSF3R, HCK, IL1RN, TNFRSF14, ADA2, PLSCR1, FCGR1A, ACP5, GBP1, ACE, CD7, ITGAM, IDO1, FUT4, DYSF, AR, SELE, CMKLR1, CD163, SELL, CD86, CD33, CD40, MRC1, IFIT1, CD14, APOBEC3A, MGMT, CXCR4, S100A9, ITGAX, TLR4
Column: 41598_2025_96313_MOESM2_ESM.pdf-1-Monocyte_markers

Genes (26): FCGR3B, PADI4, PTPRC, PECAM1, IFITM3, PRTN3, MS4A6A, CSF1R, SPN, CLEC12A, CD44, FN1, CX3CR1, PSAP, CD48, SSPN, GHSR, ITGAL, S100A4, FCGR3A, RGS1, VCAN, ADGRE1, MNDA, CXCL10, CLEC7A
Column: 41598_2025_96313_MOESM2_ESM.pdf-1-Unnamed_2

Genes (21): S100A8, FPR2, ARG1, PADI4, NFE2, CXCR1, CLEC4D, S100A12, FFAR2, FCGR3B, MCEMP1, CD177, MGAM, PROK2, MMP25, AQP9, VNN2, APOBEC3A, CSF3R, CXCR2, FCAR
Column: 41598_2025_96313_MOESM2_ESM.pdf-2-Enriched_in_neutrophils_in_75-100_of_tissues

Genes (18): CEACAM3, S100P, CMTM2, ADGRG3, S100A9, IL18RAP, HAL, PGLYRP1, TREML2, SLC26A8, MMP9, SELL, LILRA5, MEFV, FPR1, TREM1, BCL2A1, ITGAX
Column: 41598_2025_96313_MOESM2_ESM.pdf-2-Unnamed_2

Genes (38): ZDHHC19, FCGR2A, ADAM8, TLR2, MGAM2, CLEC4E, KCNJ15, NLRP12, FCN1, TNFRSF10C, NLRP6, GLT1D1, FOLR3, LILRB3, TREML4, CYP4F3, NCF2, SIRPB1, LRG1, SLC11A1, SORL1, SOCS3, MAP3K8, S1PR4, FGR, CEACAM4, SERPINA1, ADGRE3, IL1R2, HRH2, GCA, PADI2, FUT7, RIPOR2, CD300E, RETN, MMP8, ICAM3
Column: 41598_2025_96313_MOESM2_ESM.pdf-3-Enriched_in_neutrophils_in_25-50_of_tissues

Genes (7): WDR48, PERM1, IBA57, RITA1, TMPRSS2, ERBB4, PNPT1
Column: 41598_2025_96313_MOESM2_ESM.pdf-4-Islet_CD206-_Donors_with_intermediately_elevated_HbA1C_vs_donors_with_normoglycemia; 41598_2025_96313_MOESM2_ESM.pdf-4-Unnamed_0

Genes (34): SPRY1, COL5A1, PODN, LUM, MAP1B, PRELP, DCN, DOK6, COMP, CALD1, SYNPO2, CHL1, C7, COL6A1, C1R, CCN1, ITGBL1, DKK3, MGP, NID1, C1S, SNAI2, IGFBP7, COL4A1, KLRD1, AEBP1, PDGFRA, CCN2, POSTN, COL3A1, CDH6, COL6A2, COL1A1, COL6A3
Column: 41598_2025_96313_MOESM2_ESM.pdf-5-Exocrine_CD206_Donors_with_type_2_diabetes_vs_donors_with_normoglycemia; 41598_2025_96313_MOESM2_ESM.pdf-5-Unnamed_0

Paper: PMC11978877 (part 2 of 2)
